Paper: PMC11480858
Source: Rummagene, which extracts columns of genes from supplementary tables. Genes are given as human symbols even where the study used another organism, and not in the table's order.

Column: main.nxml-Table_1-Nearest_gene; mmc1.pdf-10-Unnamed_1; mmc8.pdf-34-Unnamed_1
Genes (6): ACVR2A, ADRA2A, IRX1, NOS3, RAB6C, TMEM51

Column: mmc4.xlsx-rs7090046-Unnamed_2; mmc4.xlsx-rs7090046-Unnamed_3
Genes (16): ACSL5, ADD3, ADRA2A, BBIP1, DUSP5, GPAM, MXI1, PDCD4, RBM20, SHOC2, SMC3, SMNDC1, TECTB, VTI1A, XPNPEP1, ZDHHC6

Column: mmc4.xlsx-rs3130968-Unnamed_2; mmc4.xlsx-rs3130968-Unnamed_3
Genes (112): ABCF1, ABHD16A, AGER, AGPAT1, AIF1, APOM, ATAT1, ATF6B, ATP6V1G2, BAG6, BTNL2, C2, C4A, C4B, C6orf136, C6orf15, C6orf47, CCHCR1, CDSN, CFB, CLIC1, CSNK2B, CYP21A2, DDAH2, DDR1, DDX39B, DHX16, DXO, EGFL8, EHMT2, FKBPL, FLOT1, GABBR1, GNL1, GPANK1, GPSM3, GTF2H4, HLA-A, HLA-B, HLA-C, HLA-DRA, HLA-DRB1, HLA-DRB5, HLA-E, HLA-F, HLA-G, HSPA1A, HSPA1B, HSPA1L, IER3, LSM2, LST1, LTA, LTB, LY6G5B, LY6G5C, LY6G6C, LY6G6D, LY6G6F, MCCD1, MDC1, MICA, MICB, MOG, MPIG6B, MRPS18B, MSH5, MUC21, MUC22, MUCL3, NCR3, NELFE, NEU1, NFKBIL1, NOTCH4, NRM, PBX2, POLR1H, POU5F1, PPP1R10, PPP1R11, PPP1R18, PPT2, PRR3, PRRC2A, PRRT1, PSORS1C1, PSORS1C2, RNF39, RNF5, RPP21, SAPCD1, SFTA2, SKIC2, SLC44A4, TCF19, TNF, TNXB, TRIM10, TRIM15, TRIM26, TRIM31, TRIM39, TRIM40, TSBP1, TUBB, VARS1, VARS2, VWA7, WHR1, ZBTB12, ZFP57

Column: mmc4.xlsx-rs3918226-Unnamed_2; mmc4.xlsx-rs3918226-Unnamed_3
Genes (40): ABCB8, ABCF2, ACTR3C, AGAP3, AOC1, ASB10, ASIC3, ATG9B, ATP6V0E2, CDK5, CHPF2, CRYGN, DRC11L, FASTK, GALNT11, GALNTL5, GBX1, GIMAP1, GIMAP2, GIMAP4, GIMAP5, GIMAP6, GIMAP7, GIMAP8, KCNH2, KMT2C, KRABD3, LRRC61, NOS3, NUB1, PRKAG2, RARRES2, REPIN1, RHEB, SLC4A2, SMARCD3, TMEM176A, TMEM176B, TMUB1, WDR86

Column: mmc4.xlsx-rs7559925-Unnamed_2; mmc4.xlsx-rs7559925-Unnamed_3
Genes (7): ACVR2A, EPC2, KIF5C, LYPD6, LYPD6B, MBD5, ORC4

Column: mmc4.xlsx-rs2092504-Unnamed_2; mmc4.xlsx-rs2092504-Unnamed_3
Genes (32): AGMAT, ARHGEF19, CASP9, CELA2A, CELA2B, CLCNKA, CLCNKB, CPLANE2, CTRC, DDI2, DNAJC16, EFHD2, EPHA2, FAM131C, FBLIM1, FBXO42, FHAD1, HSPB7, KAZN, NBPF1, NECAP2, PLEKHM2, PRDM2, SLC25A34, SPATA21, SPEN, SRARP, SZRD1, TMEM51, TMEM82, UQCRHL, ZBTB17

Column: mmc4.xlsx-rs7601792-Unnamed_2; mmc4.xlsx-rs7601792-Unnamed_3
Genes (20): AMER3, AMMECR1L, CCDC74B, CFC1, CFC1B, GPR148, HS6ST1, IMP4, MZT2B, POLR2D, POTEF, POTEI, POTEJ, PTPN18, RAB6C, SAP130, SMPD4, TUBA3E, UGGT1, VMA22
